Paper: PMC6115511
Gene lists read by software from the paper's tables and supplementary files (Rummagene). Names were converted to human gene symbols, whatever the organism studied; row order is not kept.

Column: fonc-08-00332.nxml--Gene_symbol
Caption: show that over 854,000 people are diagnosed with liver cancer, and meanwhile, more than 8**1**  CircRNAs in HCCEIF4G3CDR1SNX27PRKCIPRDM2MTO1SMYD4SMARCA5FASNC3P1SHPRHITCHZKSCAN1
Genes (11): EIF4G3, FASN, ITCH, MTO1, PRDM2, PRKCI, SHPRH, SMARCA5, SMYD4, SNX27, ZKSCAN1
